Gene lists read by software from the paper's tables and supplementary files (Rummagene). Names were converted to human gene symbols, whatever the organism studied; row order is not kept.

Genes (13): ADRB2 CASP2 CCN2 CTNNB1 FLT1 KRAS PCSK9 PKN3 PLK1 RRM2 TRPV1 TTR VEGFA
Column: v1.xml-Table_5-target

Paper: PMC4607605
